Paper: PMC4506570
Source: Rummagene, which extracts columns of genes from supplementary tables. Genes are given as human symbols even where the study used another organism, and not in the table's order.

Column: 40246_2015_38_MOESM2_ESM.docx-0-GENE
Genes (97): ABCC9 ACTA2 ACTC1 ACTN2 AKAP9 ANK2 ANKRD1 BAG3 BRAF CACNA1C CACNA2D1 CACNB2 CALR3 CASQ2 CAV3 CBS COL3A1 COL5A1 COL5A2 CRYAB CSRP3 CTF1 DES DMD DSC2 DSG2 DSP DTNA ELN EMD FBN1 FBN2 FKTN GATAD1 GLA GPD1L HRAS JPH2 JUP KCNE1 KCNE2 KCNE3 KCNH2 KCNJ2 KCNJ5 KCNJ8 KCNQ1 KRAS LAMA4 LAMP2 LDB3 LMNA MAP2K1 MYBPC3 MYH11 MYH6 MYH7 MYL2 MYL3 MYLK2 MYOZ2 NEXN NRAS PKP2 PLN PRKAG2 PSEN1 PSEN2 PTPN11 RAF1 RBM20 RYR2 SCN1B SCN3B SCN4B SCN5A SDHA SGCD SHOC2 SLC25A4 SLC2A10 SMAD3 SNTA1 SOS1 TCAP TGFB3 TGFBR1 TGFBR2 TMEM43 TMPO TNNC1 TNNI3 TNNT2 TPM1 TTN TTR VCL
